Gene lists read by software from the paper's tables and supplementary files (Rummagene). Names were converted to human gene symbols, whatever the organism studied; row order is not kept.

Genes (32): ANXA1 CALML3 COL1A2 COL4A2 COL4A3 COL6A2 COL9A1 COL9A2 DCN DCT EMP1 FBLN2 KRT13 KRT5 KRT80 MFAP4 MUC4 NIBAN1 NID2 NPR3 PLEKHG3 PLIN4 PMEL PPP1R1B R3HDML S100A11 SLC13A3 SLC26A4 SLC4A5 SNED1 TNIP2 TYRP1
Column: 41467_2018_8125_MOESM4_ESM.xlsx-Feuil1-human_gene_id; 41467_2018_8125_MOESM4_ESM.xlsx-Feuil1-human_gene_name
Caption: protein of the member of the small leucine-rich proteoglycan family, was down-regulated by approximately **2**  Supplementary Data 2

Paper: PMC6341116
